Paper: PMC2964308
Gene lists read by software from the paper's tables and supplementary files (Rummagene). Names were converted to human gene symbols, whatever the organism studied; row order is not kept.

Column: pone.0013615.s003.xls-Adj_p_values_novel_EGA_genes-NAMES
Caption: with maternal transcriptional depletion, and 6 genes involved in embryo genome activation (Figure 3AB; **Table S3**)  Significant adjusted p values (<0.05) showing novel EGA genes as a result of E5 E6 and E8 comparison, and for previously reported markers when E5, E6 and E8 were compared to blastocysts (p values<0.05).(0.04 MB XLS)  Click here for additional data file
Genes (98): RRAS2, TGFBR1, FGFRL1, CDC14B, SLC30A4, CT83, FOXN4, C2CD5, AXDND1, SLC6A5, DYDC2, TDRD7, FAM167A, IFT57, FKBP14, ACSL5, OR5P2, ETAA1, EPAS1, PCOLCE2, BLTP2, GABBR2, KLK11, ASAP1, RBM24, NECAB1, H4C11, FAM114A1, GGCT, SEC16B, SAMHD1, P4HA1, SPINK2, FRMD5, SLC6A14, GALC, SNX7, DMRTC2, TLN2, SLC35D1, KRT6B, CTDSPL, PAK1, CCT3, EPS15, FRAT1, CORO1A, NREP, AMIGO1, ZNF587, CNBD1, TCAF2, MBD3L2, CMKLR2, ARL4D, CA1, ANKRD39, ANXA3, BICRAL, RAB11A, LRRC3B, GLRX, AKR1E2, TRAF5, KAT5, PKIA, DMRT1, HOXB8, SAG, SRP54, SMURF1, HMOX2, HOMER2, FZD5, THAP4, CCDC51, TLE2, RBM38, CREB3L4, PAGE4, MAP3K7CL, SPATA31H1, ALDH6A1, CPSF2, C3orf49, SRI, TDRD3, RXRG, DOK1, DUSP22, GNA14, LPAR2, PRTG, ECHDC3, CHCHD3, TMEM200B, AFAP1L2, SLC10A4

Column: pone.0013615.s003.xls-Adj_p_values_of_EGA_genes-Unnamed_0
Genes (90): HDAC7, CDH1, MPHOSPH6, SMARCA2, NASP, H1-8, FOXD1, PDCD5, DPPA2, CCNA1, EIF4E, MBD3, ERCC3, MACROH2A1, EIF4A2, TBP, APEX1, POLB, NUDT21, SLC1A3, DNMT1, KIT, GEMIN5, AKR1B1, ZP3, BMP15, POU5F1, GEMIN4, ZP1, CSTF1, USP7, SMARCA4, ATP1B3, NOP53, U2AF1, PSMA1, LIG3, MECP2, FKBP5, PABPC1L, ITGA6, SLC2A14, SPP1, H2AZ1, MOS, RPL23, TEAD4, TNK1, TACC3, MBD4, GJA1, CCNE1, GDF9, ZBTB3, EIF1AX, TEAD2, MYC, GTF2F1, MBD1, SP1, TEAD3, DDX20, GSPT1, ZFP36L2, SNRPD2, UBE3A, YBX2, CCNB1, EIF4G1, GTF2B, ZAR1, DPPA4, MBD2, TRIM24, PRP4K, HMGB1, ZP4, AQP1, RPL14, EIF1, PABPC1, ZP2, DPPA5, CLOCK, SNAI1, PSMB3, TEAD1, DPPA3, NANOG, TUBA4A

Column: pone.0013615.s002.xls-ICM_list_p_values-Unnamed_0; pone.0013615.s002.xls-ICM_list_norm_data_blastomeres-Unnamed_0
Caption: at the top of the figure. The complete data can be checked in Supplementary **Table S2**  Adjusted p values resulting for E5 (5-cell embryo single blastomeres) E6 (6-cell embryo single blastomeres) and E8 (8-cell embryo single blastomeres) comparison and among E5 E6 and E8 with ICM, for ICM and stemness signature, and with TE values for TE signature. Adjusted p values <0.05 were considered to be significant. Normalized data for single blastomeres, and ICM or TE, are also supplied.(0.43 MB XLS)  Click here for additional data file
Genes (118): RPL7A, CCNB1, ARHGEF18, MTCH2, RUNX1, RAB6A, AFG2B, ACOT9, AEBP2, GATA2, SALL4, SRRM1, ZFP42, GATAD1, STAG2, TRNAU1AP, RAB12, KTN1, SIN3B, PPARD, EIF2S1, PYGB, KLF2, IL6R, MRPL15, LRPAP1, MYC, RPL14, SOX2, RELL1, CDCA2, MUC15, SMAD4, SOX4, AMD1, PEG3, BCL2L14, POU2F1, POU5F1, PTP4A1, NANOG, SMAD2, DNMT3L, CANX, NOP53, TAL1, FLG, SNX3, STAT3, VAV3, PEX3, PUM2, EIF5B, CENPF, DSP, JUNB, PLK1, EIF1AX, TPRKB, JPT1, RAB5C, DDX3X, SBNO1, NCOR1, IL17RA, GJC1, HSD17B11, JAK2, EPRS1, TMED2, MAP3K3, NODAL, TGFBR1, ZNF296, ZBTB34, EI24, ITGA6, ITGA5, LAMP2, ITPRID2, PUM1, RPL32, PDPN, SPATA13, ZFAND5, IGF2R, FOXD3, PAX8, TAX1BP1, SMAD5, LAMC1, DAB2, CYP2S1, ABL2, RPL19, FOXH1, GM2A, MORC1, ZC3HAV1, RHPN2, NANOS1, HMGB1, SCD, FGFR2, CLDN7, PTTG1IP, TFRC, SLIT3, GPD1L, SPIC, TOP2A, LEFTY1, TACC1, FOXK2, GATA3, FGFR3, IFITM2, TGFBR3

Column: pone.0013615.s002.xls-Stemness_list_p_values-Unnamed_0; pone.0013615.s002.xls-Stemness_list_norm_data_blastom-Unnamed_0
Genes (188): IFITM1, THY1, RRAS2, RPLP0, CDC25A, PPAT, CRABP2, ACVR2B, MSH2, DIAPH2, TNNT1, WNT5A, KPNA2, RPL6, EDNRB, FBLN1, ZNF43, ORC2, UGP2, GFER, NANOG, LEFTY1, UTF1, TGFB1, MTHFD2, SLC16A1, GPR19, CLDN6, USP9X, RPA3, LIN28A, UNG, AK3, HESX1, BUB1, ETV4, RAMP1, HELLS, STAT3, SOX2, EPHA1, SEMA6A, TERF2, NR6A1, CCNF, SEPHS1, MDN1, SMAD2, FZD5, EPRS1, DNMT3B, ARL8A, KIT, DNMT3A, FOXH1, RPL7A, COMMD3, GPC4, ZNF577, GTSE1, MCM5, GDF3, EPHX3, HSPA4, LDHB, M6PR, DTYMK, ALPL, ORC1, SLC5A6, MAD2L2, HDAC2, MPHOSPH9, GAL, ITGA5, FZD2, MTHFD1, PIM2, ZNF26, ZNF589, RSL24D1, GAS2L1, CHEK2, FOXD3, KIF4A, GAS6, SALL4, CRMP1, CRABP1, MGST1, NPM1, FRAT2, TAL1, ZNF165, PLP1, DAB2, ZFP42, CER1, RUVBL1, TFCP2L1, IFITM2, PSIP1, NOP53, CTNNB1, NODAL, RPL32, PUM1, SMAD4, PSMA2, CTBP2, RPL4, LEFTY2, TERT, GRB7, VRK1, CRIPTO, PRDM14, ZIC3, HSPE1, CYP26A1, ACVR1B, NMU, TEAD1, VRTN, PTEN, FGF5, FZD7, SMAD5, FGF4, KRT18, PUM2, CEBPZ, SALL2, DUSP6, NME2, SMAD1, DRAP1, FGF13, GABRB3, CNMD, KRT8, RALA, FGFR4, RPL19, ITGA6, EEF1E1, KLF4, HMGB2, RIF1, FGFR2, CD24, NUMB, NR5A2, SSB, CXCR4, DPPA5, AASS, GJA1, IDH1, SMAD7, NASP, PITX2, LAPTM4B, NMRK2, ZNF586, CD44, BUB1B, ACVR2A, ABCG2, RBM14, FABP5, RPL14, TERF1, IMPDH2, PODXL, GBX2, CD9, HMGB1, RPL7, SET, WNT6, DPPA4, TXLNG, RPL24, POU5F1, NANOS1, MCM10, RPS24

Column: pone.0013615.s002.xls-TE_list_p_values-Unnamed_0; pone.0013615.s002.xls-TE_list_norm_data_blastomeres-Unnamed_0
Genes (44): KRT1, TBX1, TEAD4, CGB2, ID2, CSNK1A1, CDH1, HLA-G, ESRRB, PCDHB7, GCM1, TEAD2, DSC2, LEP, STAT3, CELSR2, KRT18, CLDN10, CDH24, PHLDA2, EOMES, PSG3, CDH19, CDX2, GATA4, TJP1, JAM2, GATA6, DAAM1, ARNT2, LHCGR, IRX3, CDX1, HAND1, TJP2, ASCL2, FGFR2, CLDN2, CDH22, BMP4, PCDH1, OCLN, CGN, CGB1
